Paper: PMC8501819
Source: Rummagene, which extracts columns of genes from supplementary tables. Genes are given as human symbols even where the study used another organism, and not in the table's order.

Column: JCVJS-12-240.nxml--Unnamed_0; JCVJS-12-240.nxml--Level
Caption: Perforation occurred in 11 pedicle screws [**Table 4**]  level-wise perforationC3C4C5C6C7Total
Genes (5): C3, C5, C7, C4A, C6
